Gene lists read by software from the paper's tables and supplementary files (Rummagene). Names were converted to human gene symbols, whatever the organism studied; row order is not kept.

Genes (181): A2M, BHLHE40, POU2F2, JUN, ZBTB7A, MEOX2, TFAP2A, FOSL1, ASCL1, NFIC, POU2F1, BCL6, ESR1, SMAD4, TCF12, RAX, HIF1A, GATA4, HOXA5, IRF1, ELF4, ATF2, TCF7L2, RTN1, MTF1, SPZ1, CEBPG, FOSB, CRX, SMAD1, GATA1, FOXA1, DBP, ATF5, NOTCH1, CREB1, STAT2, JUNB, TP63, STEAP3, NTRK3, ANXA1, RELA, GATA5, MYOG, PROX1, HMGA1, WT1, MAX, NKX2-5, LTF, NRP1, MAF, LEF1, AXL, FOXO4, POU3F2, IDH1, ITGB2, MITF, AHR, YY1, GNAI1, ALX1, NR4A2, ZIC1, COL3A1, IRF2, COL1A2, CHEK1, TEAD1, SMAD3, SPIB, NFYA, SP3, STAT4, ETS1, CENPF, ATF4, NFYB, SREBF2, ARNT, PIK3R1, MYF6, NR5A1, GATA6, JUND, MAFB, PAX8, TCF3, ZEB1, SP2, IRF6, MXD3, MZF1, GATA3, ZNF148, MYC, JAG1, FLI1, TFAP4, ELK1, ARNT2, ATF3, RUNX2, EGFR, MAN2B1, TBX5, CEBPE, HNF1B, BAMBI, KIT, ZBTB14, E2F5, STAT5A, STAT1, ETV6, BHLHE41, NFATC4, EGR2, GRIA2, SMAD2, ADGRB3, SP1, MYOD1, COL1A1, HSF2, RFX1, CAST, GATA2, TCF4, IQGAP1, EP300, PITX2, EGR3, EGR1, AURKB, TCF7, REL, NFYC, ENPP2, SP4, NHLH1, FOS, USF1, TBP, TGFBR2, RUNX3, USF2, HAND1, SOX10, STAT3, SLC2A1, NFE2L1, MAFG, NEUROD1, NFIA, NFKB1, HAND2, TGIF1, NR3C1, NRF1, ERF, RORB, CTSH, FOXO3, IRF5, PURA, ETV4, FOXO1, STAT6, IRF8, ASPM, CEBPB, DCX, CEBPA, MGMT, FN1, SREBF1, GTF2I, STAT5B
Column: pcbi.1002488.s017.xls-GBM-specific_miRNA-TF_network-Molecule_A
Caption: analysis. The resultant network contained a total of 4,354 edges and 408 unique nodes (**Table S7**)  GBM-specific miRNA-TF mediated regulatory network. (XLS)  Click here for additional data file

Genes (257): UPF2, FLT1, SEMA3B, DOCK1, GYPC, JUND, TSC1, PDGFRA, PIM1, MET, ROR2, TCF7, ESR1, ADGRB3, FOSL1, KIT, IDH1, GPR61, PIK3R1, FOXO3, TBP, ELF4, KLF4, PHLDB1, CACNA1E, DYNC1LI2, KPNA2, ETS1, PAX8, ADAMTSL3, LRRC7, POU2F2, RPS6KA3, TP53, CSGALNACT1, SPARC, SIPA1L2, TCF4, TCF7L2, ETV4, EGR2, LRRK1, NRP1, SLC26A4, PTPN11, ELK1, BAMBI, NFE2L1, TBK1, ERF, AHR, THSD7B, STEAP3, GRIA2, SOX11, SP2, MTF1, POU3F2, MITF, FOS, BCL11A, MGMT, ERBB3, NFIC, COL4A2, CREB1, KCTD8, STAT5B, NRF1, PDGFRB, CPS1, CAST, LRP1B, NFYB, MAPK13, HMGA1, ZSWIM4, ATF3, SP1, PROX1, HSP90AA1, TNK2, FOXO1, GOLGA3, CYLD, RIMBP2, MAF, FAM234B, SREBF1, ANXA1, LAMB3, ZFYVE9, SP4, USF2, CACNA1H, HOXA5, ZNF148, TRIM2, FLI1, INSR, EGR3, MARK4, MYO1B, GTF2I, CNTFR, LYST, MARK3, NFKB1, NFYC, NOTCH2, AGRN, FOSB, UNG, COL3A1, CDKN2B, BCL2L13, WEE1, EP300, EGFR, A2M, DLGAP2, NTRK3, C8B, TENM2, MEOX2, FURIN, ITGB2, TEAD1, SGSM1, EPHA7, MAX, TOP1, TNFRSF1B, LEF1, RUNX2, RFX1, ZEB1, FRMPD4, STAT3, LTF, FOXO4, SP3, DHTKD1, AXL, STAT6, NR5A1, TRIM3, HNF1B, EPHA4, TGFBR2, PRKCA, TCF12, GATA2, PURA, TNC, CSNK1E, CENPF, SYP, ARK2N, GNAI1, GATA3, NR4A2, TBX5, DCX, CHEK1, SMAD2, BCL2, ABCC4, SOX10, USF1, PLAG1, ZNF384, COL1A2, TIMP2, ZBTB7A, CNOT1, TP63, NF1, KRAS, HIF1A, PIK3C2B, YY1, SNX13, MAFG, PRKCD, ATP8B1, PTCH1, EGR1, TFAP2A, COL1A1, MSI1, NOTCH1, BCL6, ARID1A, ZIC1, GATA4, VAV2, FGFR1, RTN1, CTSH, ASPM, PITX2, CTTNBP2NL, IRF1, NR3C1, LRP2, SMAD4, NPTXR, JAG1, ENPP2, TRRAP, NFATC4, ID3, LMX1A, ANXA7, SCN9A, PI15, RPN1, SMAD3, SOCS1, MYO5C, TAOK3, SMAD1, TCF3, QSER1, LAMP1, E2F5, SPTBN1, ARNT2, PTEN, SLC9A2, ADAM15, DGKG, MAN2B1, SV2B, MN1, SMG6, PHIP, TGIF1, IRS1, ELAVL2, SLC2A1, KLF6, TRMT5, ATM, ALPL, ARNT, IQGAP1, FN1, AURKB, RB1, NRAS, SLC12A6, TFAP4, CEBPA, CEBPG, MYCN
Column: pcbi.1002488.s017.xls-GBM-specific_miRNA-TF_network-Molecule_B
Caption: analysis. The resultant network contained a total of 4,354 edges and 408 unique nodes (**Table S7**)  GBM-specific miRNA-TF mediated regulatory network. (XLS)  Click here for additional data file

Paper: PMC3400583
